Paper: PMC8140016
Source: Rummagene, which extracts columns of genes from supplementary tables. Genes are given as human symbols even where the study used another organism, and not in the table's order.

Column: 40120_2021_Article_232.nxml--Unnamed_3
Caption: revealed an acute infarction in the left internal capsule and left corona radiata (Fig. **1**)  Lab dataCholTGHDLLDLpANCAcANCAC3C4ANAESR
Genes (6): ESR1, C3, TG, HSD11B1, BTG3, C4A
